Paper: PMC10025395
Source: Rummagene, which extracts columns of genes from supplementary tables. Genes are given as human symbols even where the study used another organism, and not in the table's order.

Column: Table_4.xlsx-Table2-Genes
Caption: from the GEO database. A total of 2219 effective dysregulated genes were evaluated ( **Supplementary Table S4**)  Click here for additional data file
Genes (2181): AAK1 AASDH ABCA5 ABCB1 ABCG1 ABHD2 ABHD5 ABHD6 ABLIM1 ABLIM2 ABR ABTB3 ACAA1 ACADSB ACADVL ACAP1 ACAP2 ACER3 ACLY ACOT9 ACP2 ACP3 ACRBP ACSL1 ACSL6 ACSS2 ACTB ACTR3 ACTR6 ACVR2A ADA ADAM10 ADAM28 ADAMTS13 ADAP2 ADD1 ADGRE2 ADGRG1 ADI1 ADISSP ADNP2 ADORA2B ADPRM AEBP2 AFF4 AGO2 AGPAT1 AGTRAP AHCYL1 AIP AK2 AK9 AKAP8 AKNA AKR1C1 AKR7A2 AKT3 ALAS1 ALDH16A1 ALDH1A1 ALDH2 ALDH3B1 ALDOA ALG13 ALG9 ALOX5 AMHR2 AMIGO1 AMIGO2 AMOTL1 ANAPC10 ANK1 ANKFY1 ANKRA2 ANKRD11 ANKRD12 ANKRD28 ANKRD46 ANKRD49 ANKRD50 ANKS1A ANO10 ANO9 ANXA1 ANXA4 AP1B1 AP1S2 AP2B1 APAF1 APBB1 APLP2 APOBEC3G APOE APOL2 APOM AQP8 ARF5 ARF6 ARFIP1 ARHGAP10 ARHGAP12 ARHGAP18 ARHGAP24 ARHGAP27 ARHGAP45 ARHGEF2 ARHGEF3 ARHGEF40 ARHGEF5 ARHGEF7 ARID1B ARID5A ARID5B ARIH2 ARL1 ARL4C ARL6IP6 ARMH3 ARNT ARPC1B ARPC5 ARPC5L ARRDC1 ARRDC3 ARRDC4 ASAH1 ASAP1 ASB10 ASB15 ASB16 ASF1B ASGR1 ASH1L ASH2L ASIC1 ASNSD1 ASPA ASTE1 ATF6 ATF7 ATF7IP2 ATG101 ATG16L1 ATG3 ATG4B ATG4C ATG7 ATOSA ATOSB ATOX1 ATP10D ATP11A ATP13A2 ATP5MG ATP5MJ ATP6AP1 ATP6V0A1 ATP6V0B ATP6V0D1 ATP6V1A ATP6V1B2 ATP6V1C1 ATP6V1D ATP6V1G1 ATP8A1 ATPAF2 ATR ATRN ATXN1 ATXN7 AURKAIP1 AURKC AUTS2 AVPR1B AXIN1 B3GLCT B3GNT5 BACH1 BACH2 BAG1 BAG3 BAG4 BASP1 BAZ2B BBX BCAT1 BCKDK BCL10 BCL11A BCL11B BCL2L13 BCL9 BCL9L BCORL1 BCR BEX2 BEX5 BICD2 BICDL1 BID BIRC2 BIRC5 BLOC1S4 BLVRB BMAL1 BMP2K BNIP1 BRD1 BRD3 BRD9 BRI3 BRI3BP BRMS1L BRWD1 BTBD3 BTBD7 BTF3 BTG1 BTK BUD23 C12orf57 C12orf75 C15orf61 C19orf47 C19orf53 C1GALT1C1 C1QA C1orf21 C1orf52 C21orf91 C3orf18 C4orf46 C5AR1 C6orf136 C9orf78 CA1 CA5B CA6 CACNA2D2 CACNA2D3 CALCOCO2 CALHM6 CALML4 CAMK1 CAMK2N1 CAMK4 CAMKK2 CAMLG CAMTA1 CAPG CAPN1 CAPNS1 CAPRIN1 CAPZA2 CARD6 CARD9 CARMIL3 CARNS1 CARS2 CASD1 CASK CASP10 CASP9 CASQ2 CAT CBFA2T2 CBFA2T3 CBLB CC2D1B CCAR1 CCDC116 CCDC167 CCDC186 CCDC24 CCDC57 CCDC59 CCDC88A CCDC88C CCDC91 CCDC92 CCDC93 CCL28 CCNB1IP1 CCND2 CCNDBP1 CCR1 CCR5 CCSER2 CD14 CD163 CD164 CD1D CD2 CD248 CD27 CD28 CD300C CD302 CD36 CD3D CD3E CD3G CD4 CD40 CD44 CD48 CD5 CD6 CD69 CD7 CD81 CD84 CD86 CD8A CD8B CD93 CD96 CDADC1 CDC14A CDC37L1 CDC42EP4 CDC42SE2 CDH3 CDK14 CDK17 CDK19 CDK5RAP1 CDKN2AIP CDR2 CEBPB CEBPZ CELSR3 CENATAC CEP120 CEP164 CEP290 CEP63 CEP68 CEP95 CEPT1 CERK CERS2 CFAP68 CFD CFL2 CHCHD7 CHD2 CHD3 CHD7 CHD8 CHD9 CHDH CHIC1 CHID1 CHMP2A CHMP5 CHN1 CHP1 CHPT1 CHRNA10 CHRNA4 CHST11 CHST15 CHST2 CIAPIN1 CIB1 CIITA CILP CIMAP1D CIRBP CLCN4 CLCN7 CLDND1 CLEC10A CLEC12A CLEC2B CLEC2D CLEC4A CLEC4E CLEC7A CLIC2 CLIC4 CLIP3 CLIP4 CLK1 CLK4 CLTC CMC1 CMC2 CMPK2 CMTR1 CNDP2 CNOT1 CNOT2 CNOT6L CNP CNPPD1 CNPY3 CNPY4 CNST COG1 COL1A1 COL9A1 COLGALT1 COLGALT2 COMMD5 COMMD6 COMT COPB2 COPRS COPS7A COPS9 COQ10A COQ2 COQ6 CORO1C CORO2A CORO2B COX15 COX4I1 COX6C COX7A2 COX7C CPA5 CPED1 CPPED1 CPQ CPVL CR1 CRBN CREB1 CREB5 CREBRF CREM CRISPLD2 CRK CRNKL1 CRTAM CRTAP CRTC3 CRY1 CSF1R CSF2RA CSF2RB CSF3R CSK CSNK1E CST3 CST7 CSTA CTBP2 CTC1 CTDSP1 CTNNA1 CTNND1 CTNS CTSA CTSB CTSH CTSL CTSW CTSZ CUL4B CUX1 CWC15 CWF19L2 CXCR3 CXCR4 CXCR6 CXXC5 CXorf65 CYB561 CYB561A3 CYB5R4 CYBC1 CYBRD1 CYFIP2 CYLD CYP1B1 CYP20A1 CYP2R1 CYRIA CYSLTR1 CYTIP DAP DAPK1 DAPP1 DBNL DCAF12 DCAF5 DCAF7 DCP2 DCPH1 DCUN1D1 DDIAS DDX17 DDX18 DDX24 DDX31 DDX6 DDX60L DECR1 DECR2 DEF6 DEF8 DEFA6 DEFB118 DENND10 DENND11 DENND1A DENND1B DENND1C DENND2D DENND6A DERA DERL2 DGAT1 DGKA DGKD DGKE DGKQ DGLUCY DHDDS DHRS7B DHTKD1 DHX16 DHX30 DHX36 DIPK1C DIPK2A DIS3L2 DMXL1 DMXL2 DNAJB14 DNAJC1 DNAJC10 DNAJC13 DNAJC19 DNAJC2 DNAJC7 DNASE1L1 DNTTIP1 DOCK10 DOCK5 DOCK9 DOK1 DOK3 DOP1A DORIP1 DPAGT1 DPM1 DPY19L3 DPY19L4 DPYSL2 DRAM1 DRC2 DRD4 DTX2 DTX3 DUSP11 DUSP12 DUSP2 DUSP22 DUSP26 DUSP3 DUSP6 DUSP8 DYM DYNC1LI1 DYRK1A DYRK2 E2F2 E2F4 ECEL1 ECHDC1 ECHDC2 ECHDC3 ECHS1 ECT2 EDEM2 EFCAB7 EFHC1 EGFR EID2 EID2B EIF1AY EIF2AK4 EIF2S2 EIF3H EIF3K EIF4A2 EIF4A3 EIF4EBP1 EIF4G3 EIF5A2 ELANE ELAPOR2 ELAVL1 ELF1 ELMO2 ELOVL1 ELOVL5 ELP2 EMB EMC2 EMC4 EMILIN2 EML4 ENG ENO2 EOLA2 EOMES EPC1 EPHA1 EPHA4 EPOR EPS15L1 EPSTI1 ERCC5 ERG28 ERI2 ERLIN1 ERMAP ERO1B ERP27 ERP44 ESCO1 ESYT2 ETFA ETNK1 ETS1 ETS2 EVI5 EVL EXOC6 EXOG EXOSC9 EYA3 EZR F13A1 F2R FADS1 FAM110A FAM111A FAM120A FAM13A FAM162A FAM169A FAM199X FAM222B FAM32A FAM53C FANCA FANCL FARP2 FASLG FBLN2 FBLN5 FBXL14 FBXO16 FBXO21 FBXO3 FBXO32 FBXO33 FBXO46 FBXW4 FBXW5 FCAR FCER1A FCER1G FCGRT FCHO1 FCHO2 FCHSD2 FCMR FCN1 FERMT3 FES FEZ1 FEZ2 FGD2 FGD4 FGFBP2 FGFR1OP2 FGL2 FGR FHIP2B FHL1 FIG4 FKBP15 FKBP1A FKBPL FLII FLOT1 FLOT2 FLT3LG FMO5 FNBP1 FNBP4 FOXJ3 FOXK1 FOXN2 FOXO1 FOXP1 FPR1 FRAT2 FRMD8 FRS2 FRY FSCN3 FTCD FTH1 FTSJ1 FUCA2 FUS FXYD5 FYCO1 FYN FYRD1 FZD1 G3BP2 G6PD GAA GAB1 GABARAPL1 GABARAPL2 GAL3ST4 GALNT11 GALNT12 GALNT7 GALNT9 GAPT GARRE1 GAS2L1 GASK1B GATA1 GATA3 GATAD2B GBA2 GBP2 GCA GCC2 GCNT1 GCNT2 GDI2 GFI1 GGA1 GGT5 GIMAP7 GINS2 GLA GLB1 GLCCI1 GLCE GLIPR2 GLRX2 GLYR1 GM2A GMPR2 GNA15 GNB2 GNB4 GNB5 GNG2 GNL3L GNLY GNPDA2 GNPTAB GNPTG GNS GOLGA4 GOLGA5 GOLGA8A GOLIM4 GOLT1B GON4L GORAB GORASP1 GORASP2 GOSR1 GP9 GPAA1 GPATCH4 GPATCH8 GPR132 GPR137B GPR171 GPR18 GPR183 GPR62 GPR68 GPSM2 GRAMD2B GRAP2 GRB10 GRB2 GRK3 GRK5 GRN GSN GSR GSTZ1 GTF2F1 GTF2H1 GTF3C1 GTPBP10 GTPBP8 GUCD1 GZMA GZMB GZMH GZMK GZMM H6PD HABP4 HBB HCCS HCFC2 HCK HCST HDAC2 HDAC9 HDGFL2 HDHD2 HDLBP HEATR5A HEBP1 HECA HELQ HERC1 HERPUD1 HERPUD2 HEXB HHEX HINT1 HIP1 HIPK2 HIVEP2 HK3 HMGCL HMOX1 HNMT HNRNPA2B1 HNRNPF HOOK3 HOPX HOXB2 HOXC11 HPS1 HPS5 HS1BP3 HSBP1 HSD17B4 HSDL2 HSF2 HSPA13 HSPA1A HSPA6 HSPBAP1 HTATIP2 HUS1 HVCN1 ICAM4 ICOS ID2 IDH3G IDI1 IFI30 IFI35 IFNAR1 IFNGR2 IFTAP IGFBP3 IGSF6 IKBIP IKZF3 IKZF5 IL10RA IL10RB IL11RA IL12RB1 IL13RA1 IL16 IL18 IL18BP IL1RN IL21R IL23A IL2RB IL3RA IL7R ILK IMPA2 INPP5F INSR INTS1 INTS15 INTS3 INTS8 INTS9 IPO4 IQGAP3 IQSEC1 IRAK3 IRF2 IRF5 IRF7 IRF8 ISG20 ITFG1 ITGA6 ITGAX ITK ITM2A ITPKB ITPR3 ITPRIPL1 ITSN1 JADE2 JADE3 JAK2 JAKMIP2 JAM3 JARID2 JAZF1 JDP2 JMJD8 JMY JOSD1 JOSD2 JPT1 JUN JUP KANK2 KANSL1 KANSL3 KAT6A KAT6B KATNBL1 KBTBD2 KBTBD3 KCNA3 KCNE3 KCTD12 KCTD3 KDM1B KDM2A KDM3A KDM4B KDM5A KIAA0930 KIAA1614 KIAA1671 KIF13A KIF21A KIF21B KIF2A KIF3A KIF5C KIR3DL1 KLC4 KLF11 KLF12 KLF4 KLHDC2 KLHDC3 KLHDC4 KLHDC8B KLHL20 KLHL28 KLHL3 KLHL8 KLRB1 KLRD1 KLRF1 KLRG1 KMT2A KMT2E KNCN KPNA5 KRCC1 KREMEN1 KRR1 KRT1 KRT10 KRT72 KRT73 KRTCAP2 KYNU L3MBTL3 LACTB LAMA5 LAMP2 LAMTOR1 LAMTOR5 LARP4B LASP1 LAT2 LAX1 LBR LCK LCP2 LDLRAP1 LEF1 LENG8 LEPROTL1 LGALS2 LHFPL2 LIG4 LILRA5 LILRB4 LIMS2 LINS1 LLGL1 LMAN2 LMBR1L LMO2 LMO7 LPAR1 LPCAT2 LPCAT3 LPGAT1 LPIN1 LRATD2 LRCH3 LRIG1 LRIG2 LRRC43 LRRK1 LRRK2 LRRN3 LRTM2 LSM10 LSM5 LSM8 LSR LST1 LUC7L LUZP1 LUZP4 LY86 LY9 LYN LYST LZTS3 MACO1 MACROH2A1 MADD MAF MAFB MAFG MAGED2 MAGEH1 MAGOH MAL MALT1 MAML2 MAN1A1 MAN1A2 MAN1C1 MAN2A2 MAP1S MAP2K2 MAP3K5 MAP4 MAP7 MAP9 MAPK14 MAPK8 MAPK8IP3 MAPKAP1 MAPKAPK3 MAPKAPK5 MAPKBP1 MAST3 MAST4 MAT2A MATCAP1 MATR3 MBD5 MBD6 MBIP MBOAT1 MBOAT2 MBTPS1 MCM5 MCOLN2 MCU MCUB MED1 MED10 MED17 MED20 MED27 MED31 MED6 MEF2A MEF2C MEGF9 MEI1 METTL14 METTL18 METTL23 MEX3C MFSD1 MGAT1 MGAT4A MGLL MGME1 MGST2 MIB2 MICAL2 MICU1 MID2 MIEF1 MIEN1 MIIP MIS18BP1 MITF MIX23 MLEC MLLT11 MLLT3 MLX MMAA MNDA MOAP1 MOSPD2 MPHOSPH8 MPP1 MPP7 MPST MPZL1 MRPL10 MRPL2 MRPL47 MRPL54 MRPL9 MS4A6A MSI2 MSRB1 MSRB2 MT1F MTERF4 MTF2 MTFR1L MTM1 MTMR10 MTMR4 MTMR9 MTRFR MTX3 MXD1 MXRA7 MYL4 MYL6B MYLIP MYO6 MYO7B MYOF NAA16 NAA35 NAA38 NADK NADSYN1 NAF1 NAGA NANOS3 NAP1L2 NAP1L3 NAP1L5 NAPRT NAT1 NBL1 NBR1 NCALD NCEH1 NCF2 NCF4 NCK1 NCK2 NCKAP1L NCOA6 NCSTN NDFIP1 NDUFA1 NDUFAF1 NDUFAF4 NDUFAF5 NDUFB4 NDUFC1 NEDD1 NEK1 NEK3 NELL2 NEMF NEO1 NFATC2 NFE2 NFIX NFKB1 NFKBIL1 NFU1 NFYC NGDN NHLRC3 NIBAN2 NINJ2 NIT1 NKD1 NKG7 NKIRAS2 NKTR NLK NLRC3 NLRC4 NLRC5 NLRP1 NLRP12 NMI NMT2 NOG NOL9 NOP10 NOP53 NOTCH2 NPAS2 NPC2 NPHP3 NPL NPTN NQO2 NR1D2 NR3C2 NR4A2 NRCAM NRDC NREP NRF1 NRIP1 NRM NT5C3B NUAK1 NUB1 NUCKS1 NUDT16 NUFIP1 NUMB NUP214 NUP42 NUP58 NXPE3 OAF OASL OAZ1 OAZ2 OBSL1 OCIAD2 ODF2L ODF4 OFD1 OGDH OGFRL1 ORC5 OS9 OSBP OSBPL11 OSBPL3 OSTM1 OVGP1 OXNAD1 OXR1 P2RX1 P2RY10 P2RY13 P2RY8 PACSIN2 PAF1 PAG1 PAK1 PAK2 PAM PANK2 PAPOLA PAPSS1 PAQR7 PARP14 PARP15 PARP6 PARP8 PARP9 PARVB PASK PATZ1 PAXX PBDC1 PBRM1 PBX2 PBX3 PBX4 PBXIP1 PCED1B PCGF3 PCGF5 PCIF1 PCMTD1 PCNX1 PCTP PCYT1A PDCD4 PDE3B PDE4A PDE4B PDE4D PDE7A PDE8A PDGFC PDK4 PDLIM5 PDXDC1 PDXK PERM1 PEX1 PEX14 PEX16 PEX39 PEX6 PFDN5 PFKFB4 PFKL PGAP1 PGBD2 PGGHG PGLS PGM2 PHC3 PHETA2 PHF1 PHF11 PHF21A PHF23 PHKB PHLDB2 PHLDB3 PICALM PIGA PIGN PIK3AP1 PIK3C2B PIK3CA PIK3CB PIK3IP1 PIK3R1 PIK3R2 PILRA PIP4P2 PIP5K1B PITPNA PITPNC1 PJA1 PLA2G2D PLA2G4A PLA2G4F PLAAT3 PLAAT4 PLAGL1 PLAUR PLB1 PLBD1 PLBD2 PLCB3 PLCD1 PLCG1 PLCG2 PLD2 PLD3 PLEKHA1 PLEKHA3 PLEKHA5 PLEKHF1 PLOD1 PLOD3 PLPBP PLPP1 PLSCR1 PLXDC2 PLXNC1 PMP22 PNISR PNKP PNMA1 PNMA8B PNPLA6 POC1A POC1B POFUT2 POLR1D POLR1H POLR3H POMT1 POP4 POR PORCN PPARD PPCDC PPHLN1 PPIF PPIG PPIP5K2 PPM1B PPM1H PPP1CA PPP1R13B PPP1R16B PPP1R21 PPP1R3E PPP1R9B PPP2R2B PPP2R2C PPP2R5C PPP3CA PPP3CB PPP3CC PPP4R1 PQBP1 PRAF2 PRAM1 PRCP PRDM1 PRDM2 PRDX3 PRDX6 PRELID1 PRF1 PRKAA1 PRKACB PRKAR1A PRKAR2B PRKCA PRKCD PRKCH PRKCQ PRKX PRMT2IP PROSER3 PRPF38B PRPF39 PRR12 PRR14L PRRC2C PRRG4 PRSS23 PSAP PSEN1 PSEN2 PSMD4 PSME3IP1 PSRC1 PSTK PSTPIP2 PTAFR PTBP2 PTCH2 PTEN PTGER1 PTGS1 PTK2 PTPA PTPN12 PTPN22 PTPN4 PTPN6 PTPRM PTS PWP1 PXK PXYLP1 PYCARD PYCR1 PYGL PYHIN1 PYY QSER1 QSOX2 RAB10 RAB11FIP1 RAB11FIP3 RAB24 RAB29 RAB31 RAB33A RAB39B RAB3D RAB7A RAB8A RABGGTB RAD51C RALB RALGAPA1 RALGDS RANBP2 RANBP3 RANBP9 RAPGEF6 RASA2 RASA3 RASAL3 RASGRF2 RASGRP1 RB1 RBBP8 RBM25 RBM26 RBM27 RBM43 RBM47 RBM48 RBM4B RBM6 RBP7 RCAN1 RCAN3 RCBTB1 RCN3 RCOR1 RECQL4 RELA REPS1 REPS2 RER1 RETREG1 REX1BD RFT1 RFTN1 RGCC RGS1 RGS18 RGS19 RHAG RHBDD2 RHOA RHOBTB3 RHOF RHOH RICTOR RILP RING1 RIPK1 RIPK2 RIPOR1 RMDN1 RMI1 RMP64 RNASE1 RNASE6 RNASEH2B RNASEH2C RNF113A RNF130 RNF135 RNF141 RNF144B RNF168 RNF20 RNF216 RNF7 RNMT RNPC3 RNPEP ROGDI RORA RP2 RPAP3 RPE RPF1 RPL10 RPL10L RPL11 RPL12 RPL13 RPL22 RPL31 RPL35A RPL37A RPN1 RPRD2 RPS15A RPS19 RPS21 RPS23 RPS24 RPS27A RPS28 RPS6KA1 RPS9 RRAGA RRN3 RRP12 RSBN1 RSF1 RSL24D1 RSPRY1 RSU1 RTF2 RTL6 RTN1 RTN2 RTN4 RUFY1 RUNX2 RUNX3 S100B S100Z S1PR1 S1PR5 SAMD3 SAMD9L SAP18 SAR1A SARAF SARM1 SBF1 SBK1 SC5D SCARB1 SCML1 SCML4 SCO2 SCPEP1 SDCCAG8 SEC11C SEC14L1 SELENOM SELENOW SEMA4B SEMA7A SERINC3 SERPINA1 SERPING1 SERTAD3 SESTD1 SETD3 SF3A1 SF3A2 SF3B5 SFMBT1 SFN SFPQ SFSWAP SFT2D1 SFXN5 SGCB SGMS2 SGSM2 SGTB SH2D2A SH3BGRL SH3BP5L SH3YL1 SHFL SHISAL2A SHKBP1 SHOC2 SIDT1 SIDT2 SIGLEC10 SIL1 SIMC1 SIRAL1 SIRPB2 SIRPG SKAP1 SKAP2 SKI SLA2 SLAMF1 SLAMF7 SLC11A1 SLC12A2 SLC12A6 SLC12A9 SLC15A2 SLC15A3 SLC22A17 SLC22A4 SLC22A7 SLC25A11 SLC25A13 SLC25A19 SLC25A20 SLC25A25 SLC25A26 SLC25A30 SLC25A32 SLC25A37 SLC25A40 SLC26A11 SLC29A1 SLC30A7 SLC31A2 SLC35A5 SLC35B3 SLC35D2 SLC35F2 SLC35F5 SLC35G1 SLC36A1 SLC38A10 SLC38A9 SLC39A11 SLC39A13 SLC40A1 SLC41A3 SLC44A1 SLC48A1 SLC4A7 SLC71A2 SLC7A6 SLC7A7 SLC8A1 SLC9A6 SLC9A7 SLC9D1 SLFN5 SMAD1 SMAD7 SMAGP SMARCD1 SMARCD2 SMC1A SMC3 SMCR8 SMIM14 SMIM19 SMIM26 SMPD1 SMUG1 SMURF1 SMURF2 SMYD3 SNAP23 SNAP29 SNCA SNED1 SNPH SNRK SNRNP200 SNRNP48 SNRNP70 SNRPA1 SNX1 SNX11 SNX16 SNX2 SNX22 SNX25 SNX3 SNX9 SOD1 SOHLH1 SON SORBS3 SOX11 SP1 SP3 SP4 SPART SPAST SPATA13 SPG11 SPG21 SPI1 SPINK2 SPINT2 SPOCK2 SPOPL SPOUT1 SPTAN1 SPTBN1 SPTLC1 SPTLC2 SQOR SRBD1 SREK1IP1 SRRT SRSF1 SRSF11 SRSF5 SRSF7 SS18L2 SSBP2 SSNA1 SSR2 SSR4 ST3GAL5 ST3GAL6 STAM2 STAT4 STAT6 STEAP3 STIM2 STK17A STK3 STK38L STK4 STRAP STUM STX1A STX6 STX7 STXBP2 STYXL1 SUB1 SUFU SULF2 SUMF1 SUN2 SUPT3H SUPT5H SVIP SWAP70 SWI5 SYK SYNE1 SYNE2 SYNGR2 SYNM SYT11 SYTL2 SYTL3 TAAR5 TADA3 TAF1C TAF8 TAL1 TALDO1 TAMM41 TANGO2 TAOK3 TASL TATDN3 TBC1D1 TBC1D12 TBC1D14 TBC1D22A TBC1D2B TBC1D5 TBC1D7 TBC1D9 TBL2 TBX21 TBXAS1 TC2N TCAIM TCF25 TCF4 TCF7 TCIRG1 TCP11L2 TEAD4 TENT4B TENT5C TERF1 TERF2 TES TESC TESPA1 TET3 TEX2 TFAM TFEC TGFB1 TGFBI TGFBR2 TGFBR3 TGS1 THAP2 THBD THEM4 THEMIS THEMIS2 THOC5 THUMPD3 THYN1 TIAL1 TIGD1 TIGIT TIMM22 TIMP2 TIMP3 TIPARP TJP2 TKT TKTL1 TLE2 TLE5 TLN1 TLR1 TLR4 TLR8 TM6SF1 TM7SF3 TM9SF2 TMC8 TMCO6 TMED1 TMED4 TMED8 TMEM120A TMEM120B TMEM123 TMEM131 TMEM144 TMEM161B TMEM165 TMEM167A TMEM170B TMEM176B TMEM204 TMEM205 TMEM234 TMEM243 TMEM263 TMEM267 TMEM70 TMEM87A TMEM87B TMOD1 TMOD3 TMT1A TMTC3 TMX1 TNFAIP2 TNFAIP3 TNFRSF13C TNFRSF8 TNFSF13B TNIK TNK1 TNKS2 TNNI2 TNNT1 TNRC6A TNRC6C TOB1 TOB2 TOE1 TOGARAM2 TOLLIP TOP3A TOR1B TOR2A TOR4A TOX TOX4 TP53 TP53I3 TP53INP1 TPD52L2 TPM1 TPP1 TPP2 TPRKB TRABD2A TRAF1 TRAF4 TRAF5 TRAM1 TRAPPC13 TRAPPC2 TRAPPC2L TRAPPC5 TRAPPC6B TRAPPC8 TRAT1 TREM1 TRIB1 TRIM21 TRIM23 TRIM25 TRIM27 TRIM29 TRIM5 TRIM61 TRIM62 TRIOBP TRIQK TRIR TRMT1L TRMT61B TSEN34 TSEN54 TSHZ1 TSNAX TSPAN13 TSPAN32 TSPO TSPOAP1 TSPYL2 TSPYL4 TSSK3 TST TTC3 TTC39B TTC39C TTLL4 TTR TUBA1C TUBB6 TUBE1 TUSC1 TUT4 TUT7 TXN TXNDC11 TYK2 TYMP TYW5 U2AF1L4 UAP1 UBA1 UBA3 UBAC1 UBASH3A UBE2D2 UBE2I UBE2R2 UBE4B UBL3 UBQLN2 UBXN2B UBXN4 UBXN7 UCK1 UFM1 UNC93B1 UPP1 UQCC6 UQCRB UQCRC1 URGCP URI1 USP11 USP16 USP19 USP20 USP30 USP32 USP36 USP42 USP47 USP53 UTP23 UTP6 UVRAG UXS1 UXT VAMP1 VAMP3 VARS1 VASP VCAN VCL VEGFA VMA22 VNN1 VPS26A VPS35 VPS37C VPS41 VPS51 VRK2 WARS1 WASF2 WDFY4 WDR13 WDR41 WDR48 WDR55 WDR73 WHAMM WHRN WIPI1 WNT10B WSB1 XBP1 XCL1 XPNPEP3 XRCC4 XRN1 YAF2 YIF1A YIF1B YIPF3 YIPF5 YIPF6 YME1L1 YTHDC1 YWHAE YWHAG YWHAH ZAP70 ZBTB1 ZBTB10 ZBTB2 ZBTB20 ZBTB21 ZBTB25 ZBTB34 ZBTB38 ZBTB39 ZBTB4 ZBTB43 ZBTB49 ZC2HC1A ZC3H15 ZC3H8 ZC3HAV1 ZCCHC10 ZCCHC14 ZCCHC18 ZFAND2A ZFAND5 ZFHX3 ZFP90 ZFYVE21 ZFYVE28 ZHX2 ZMIZ1 ZMYM5 ZNF106 ZNF136 ZNF14 ZNF185 ZNF195 ZNF212 ZNF22 ZNF226 ZNF24 ZNF251 ZNF264 ZNF266 ZNF275 ZNF292 ZNF3 ZNF302 ZNF32 ZNF326 ZNF329 ZNF331 ZNF335 ZNF337 ZNF346 ZNF383 ZNF394 ZNF420 ZNF43 ZNF430 ZNF467 ZNF493 ZNF510 ZNF548 ZNF571 ZNF639 ZNF669 ZNF672 ZNF75A ZNF791 ZNF792 ZNF800 ZNF827 ZNF836 ZNF865 ZNF880 ZNF91 ZNHIT6 ZRANB2 ZSCAN25 ZSCAN9 ZXDB ZZEF1

Column: Table_6.docx-0-Tags; Table_7.docx-0-gene
Caption: The results showed that 21 genes were significantly correlated with DRFS time (P<0.05) ( **Supplementary Table 6**)  Click here for additional data file
Genes (21): ARL4C CD2 CD3D CD3E CD6 CD69 CD8A CDH3 GZMA GZMB IL2RB ITK KLRD1 LRRN3 NR4A2 PLAAT4 PRF1 SPOCK2 STAT4 TCF7 TLE2

Column: Table_5.xlsx-Table3-Tags
Caption: in other immune cells (P<0.01, log FC > 1.5) ( Supplementary Figure S1 , **Supplementary Table S5**)  Click here for additional data file
Genes (104): ABLIM1 AMHR2 AMIGO2 ARL4C ASB10 AUTS2 BCL11B BEX2 CAMK4 CASQ2 CCDC24 CD2 CD28 CD3D CD3E CD3G CD6 CD69 CD8A CD8B CD96 CDH3 CLEC2D COL9A1 CRTAM CST7 CTSW DEFA6 DEFB118 DIPK1C DUSP2 ECEL1 EOMES FBXO32 FGFBP2 FLT3LG FSCN3 GATA3 GIMAP7 GNLY GPR171 GPR62 GZMA GZMB GZMH GZMK HOXC11 ICOS IL2RB IL7R ITK ITM2A KIAA1614 KLRB1 KLRD1 KLRF1 LCK LEF1 LRRC43 LRRN3 LUZP4 MGAT4A MXRA7 NANOS3 NELL2 NKG7 NLRC3 NOG NR3C2 NR4A2 OXNAD1 P2RY10 PERM1 PIK3IP1 PLA2G2D PLAAT4 PNMA8B PRF1 PRKCH PTPN4 RASGRP1 RGCC RGS1 RORA S100B S1PR5 SAMD3 SCML1 SPOCK2 STAT4 SYNM SYTL2 TC2N TCF7 TGFBR3 THEMIS TLE2 TNFRSF13C TRAT1 TSSK3 TTR XCL1 ZAP70 ZNF571
